Paper: PMC6927606
Source: Rummagene, which extracts columns of genes from supplementary tables. Genes are given as human symbols even where the study used another organism, and not in the table's order.

Column: ott-12-11291.nxml--Gene
Caption: prognostic value of these genes using TCGA data by analysing the starBase v2.0 database88 (**Table 2**)  The Dysregulation and Prognostic Value of Ferroptosis Associated Genes in TCGA DataBAP1BECN1CDO1CHAC1Down: KIRP, KIRCCISD2Down: NODPP4Down: KICH, BRCA, LUSCFTH1FTLGPX4LINC00472 (LncRNA P53RRA)Down: LUSC, KIRC, KIRP, BLCA, KICH, LUAD, HNSC, THCA, ESCAmiR-137NCOA4NFE2L2 (NRF2)NFS1SAT1SLC1A5SLC3A2SLC7A11SLC11A1 (LSH)Down: PAAD, LUAD, LUSCTFDown: CHOL, HNSC, BRCA, KICHTFRC
Genes (17): GPX4 SAT1 DPP4 CHAC1 BAP1 TF SLC1A5 TFRC BECN1 NFS1 NCOA4 CDO1 FTH1 SLC7A11 FTL CISD2 SLC3A2
